Gene lists read by software from the paper's tables and supplementary files (Rummagene). Names were converted to human gene symbols, whatever the organism studied; row order is not kept.

Genes (5): EML4 PRRC2B RANBP2 STRN VCL
Column: GCC-64-e70055.nxml-TABLE_1-ALK_fusion_partner

Paper: PMC12086959
